Paper: PMC9142060
Source: Rummagene, which extracts columns of genes from supplementary tables. Genes are given as human symbols even where the study used another organism, and not in the table's order.

Column: NIHMS1804981-supplement-2.xlsx-Human_breakpoints-Gene_1_at_breakpoint
Caption: to genes with cell-type- or stimuli-dependent differential expression between mouse and human immune cells (**Table S1**)
Genes (97): POLR1F ADGRE1 SWI5 MAML3 ZNF287 PRMT2 GSTA3 IGFBPL1 GNG12 ASAH1 PRXL2C CTNND1 MTRR SLMAP SH3PXD2B TPTE2 EIF4EBP1 ZUP1 MACIR ACBD5 CRLF2 SHMT1 GBP5 GDI2 CLEC4E DR1 RCBTB1 B4GALT7 SFI1 LSMEM1 PDCD2 CDK6 MCCC1 ID4 BICD1 HAVCR1 CERS4 VOPP1 GZMB CCR6 BCL2A1 FNDC1 FRMD3 TTPA HSCB DUSP11 GAB4 CLCN4 SLC4A7 GRK5 CNKSR3 CA2 FBXO48 ASNS IL6 VAMP7 KIFC1 SLC7A14 DEFB4A OASL CD163 SOWAHC TNIP3 UCK1 PDCD1 ZNF286A HGSNAT CD1E LPCAT4 WAC GOSR1 ALKBH8 OSBPL11 CCR5 ALAS2 SLC35D1 SEC22B NUCB2 THSD7B FSTL5 CD55 FOXO1 NCAPH CDK20 TCF4 AOC1 CSF2RA RRM2 IL1B ASCL4 XKR4 RINT1 SLC25A46 ZNF213 NOX4 SMPDL3A EGFR

Column: NIHMS1804981-supplement-2.xlsx-Human_breakpoints-Gene_2_at_breakpoint
Caption: to genes with cell-type- or stimuli-dependent differential expression between mouse and human immune cells (**Table S1**)
Genes (94): CRLF3 TMEM168 WLS BAMBI FGD4 PROP1 PISD MALL WSCD2 APLF ANKRD16 MBOAT1 GPR31 TMEM68 MYSM1 SCAF8 TSLP P2RX7 NEURL3 PRAG1 CSF2RA EVPLL FOXD4 NUDT12 SPACA6 EFCAB10 ATP6V0D2 IL23R FAM240B STXBP6 TXNL1 FLNB TRUB2 NAF1 PIGG STAMBP ELMOD1 RGPD5 SOD2 LIPI HAVCR2 ARHGAP11A LAMP3 ZNHIT3 ADORA2B NAALAD2 FNBP1L OCM2 UBE2E2 SV2B EOMES ZFAND6 CLVS2 IL17RA DUSP22 MRPS31 PRRT1B CCDC117 SEPTIN14 SPTA1 SLC38A5 IL9R TOMM7 IDNK CTSV ZMYND11 SEMA5A LRRC8B SCOC SAMD9L MINPP1 YTHDF3 NAT1 FAM162B ASH2L HNMT ARL11 IL3RA MID1 KCNH2 AICDA NLRP12 HPCAL1 RGS10 PHF1 CCRL2 CD320 MPHOSPH8 SPIN1 NEURL1B CR2 TMEM196 MEFV APOBEC1

Column: NIHMS1804981-supplement-2.xlsx-Human_breakpoints-Gene_with_differential_expression_immune_regulators
Caption: to genes with cell-type- or stimuli-dependent differential expression between mouse and human immune cells (**Table S1**)
Genes (85): SLC43A3 MGST2 CPD TRAP1 JUN TCF4 FAM78A DUSP2 P2RX7 KIFC1 PDCD2 RCBTB1 FCMR PRDM4 IPCEF1 SAMSN1 ANGPTL4 IL6 MPP7 LCN2 GPR85 IRF4 CXCR4 IL1B SKIL EGFR CA2 ASNS NT5E KANK1 CXCR6 RAB11FIP1 HAVCR2 DUSP1 CKS2 ARHGAP25 ATPSCKMT NOP10 RESF1 NR1D2 TRIP10 NUCB2 MTHFD2 SMPDL3A AIM2 NOTCH2 IL17RA IDI1 FPR1 HNRNPAB HGSNAT KLHL24 PRMT2 CCR6 ADORA2B WTAP GZMB TSLP GADD45A SLCO3A1 ARHGAP6 HEG1 CD163 MYADM SLC38A5 GREM1 ITGB8 FOXO1 GJB2 FAH GGH LYPLA1 NAMPT PRAG1 CTSC ALDH1B1 LIMK2 ODC1 CDC14B DSE PDCD1 SHMT1 ALAS2 EOMES IL9R
